Paper: PMC12528057
Source: Rummagene, which extracts columns of genes from supplementary tables. Genes are given as human symbols even where the study used another organism, and not in the table's order.

Column: fimmu-16-1607447.nxml-Table_1-Chemokine
Genes (7): CCL2, CCL22, CCL3, CCL5, CXCL10, CXCL12, CXCL8
